Paper: PMC3702193
Gene lists read by software from the paper's tables and supplementary files (Rummagene). Names were converted to human gene symbols, whatever the organism studied; row order is not kept.

Column: v1.xml-TABLE_II-Unnamed_0
Genes (5): C6, C3, C4A, C5, C2
